Paper: PMC4493861
Source: Rummagene, which extracts columns of genes from supplementary tables. Genes are given as human symbols even where the study used another organism, and not in the table's order.

Column: v1.xml-Table_2-KMT2
Genes (6): KMT2A, KMT2B, KMT2C, KMT2D, SETD1A, SETD1B
